Gene lists read by software from the paper's tables and supplementary files (Rummagene). Names were converted to human gene symbols, whatever the organism studied; row order is not kept.

Genes (747): ABCB9 ABHD2 ABLIM2 ABTB1 ACAT1 ACKR4 ACOT9 ACTN4 ACTR5 ACVRL1 ADA2 ADAM12 ADAMTS10 ADAMTS17 AEBP1 AFAP1 AGPAT5 AIG1 AKR1D1 ALAD ALDOB AMBRA1 AMH ANGPTL2 ANGPTL5 ANK3 ANKRD17 ANKZF1 ANO5 AOAH AP1S2 AP2A2 AP2B1 AP3B1 AQP3 ARF4 ARFGAP3 ARFGEF1 ARG2 ARHGAP12 ARHGAP24 ARHGAP40 ARHGAP44 ARHGEF39 ARID3B ARRDC4 ARSJ ASNS ASPHD2 ATF4 ATOH8 ATP10A ATP6AP2 ATP6V1A AURKA B3GNT7 B3GNT9 B4GALT1 BAIAP2L1 BBS5 BCAS3 BCDIN3D BCS1L BEND4 BLOC1S6 BLTP2 BLVRA BMF BMP5 BMPR1B BORCS6 BRDT BRI3 BRI3BP BRPF3 BSDC1 BST1 BTC C17orf58 CA10 CA9 CACNA2D2 CALD1 CALM2 CAMSAP1 CAPN2 CAPN6 CAPRIN2 CARMIL1 CASP6 CASZ1 CBX4 CCDC40 CCNA1 CCNB1 CCNO CCS CD151 CD82 CD9 CDC20 CDC25A CDCA4 CDH11 CDH13 CDH15 CDKN3 CDO1 CDT1 CDV3 CENPM CENPX CEP131 CEP192 CEP41 CEP78 CERK CHMP7 CHN1 CHST3 CHTF8 CIAPIN1 CKAP4 CKS2 CLCN7 CLINT1 CLIP1 CLIP2 CLTA CLTB CLTC CLTCL1 CNDP2 CNN2 CNOT6L CNPPD1 COL4A1 COL5A2 COL8A1 COPB2 COPS3 COQ10B COQ8A CORO2B COX10 CPEB4 CPNE3 CREBL2 CREBRF CRELD2 CRTAP CRYL1 CRYM CSNK1G1 CTBP1 CTTN CUL2 DAB2 DACT2 DAPL1 DBI DBNDD1 DCAF15 DCBLD1 DCLK1 DCN DCUN1D5 DDR2 DDX41 DECR2 DENND2C DENND5B DGAT2 DGKQ DGKZ DHX15 DNAJC13 DNAJC18 DNAJC27 DNAJC6 DNAL1 DNM1 DOP1A DPF3 DPM1 DUSP26 DYM EBAG9 EFTUD2 EIF1AX EIF4E EIF4ENIF1 ELMO1 ELMOD1 EMX2 ENDOD1 ENOX2 ENPP4 EPDR1 EPHA2 EPHA4 EPN3 EPS8 ESCO2 EXOSC8 FA2H FAAP100 FAM114A1 FAM117A FAM162A FAM163B FAM174A FAM180B FAM20C FAM222B FAM234A FAP FASTK FASTKD1 FBLN1 FBLN5 FBN1 FBXO11 FBXO38 FBXO46 FDFT1 FEM1A FERMT2 FGF11 FGFR1 FHL5 FHOD3 FKBP14 FMNL2 FMNL3 FN1 FN3KRP FNBP1 FNDC3A FOLR1 FOXN2 FOXP4 FRMD6 FST FUT8 FYTTD1 FZR1 GAREM1 GAS2L1 GATA4 GCNT1 GCNT2 GDPD5 GFUS GGNBP2 GIT2 GMNN GMPPB GMPR2 GNAQ GOLT1B GPAT2 GPC4 GPX4 GPX7 GRAMD1C GRAMD2A GRB14 GREM2 GRPR GRTP1 GSDME GULP1 H6PD HAPLN1 HEPH HEY2 HGS HID1 HIVEP2 HMCES HMGCL HMGCR HMGCS1 HNRNPDL HOMER2 HOOK2 HOXB4 HOXB5 HOXB7 HPF1 HS6ST1 HSPB2 HTRA3 HYLS1 IDH2 IGF2 IGF2BP2 IGF2R IGSF11 IGSF21 IKBIP IL1RAPL2 ILDR1 ING1 INSIG2 INTS13 INTS15 INTS4 IQGAP2 IRAG1 ISOC2 ITGA6 ITGA8 ITGB1 ITGB3 ITGB8 ITSN2 JAG1 KAT14 KAT7 KCNIP1 KCNN1 KCTD2 KCTD3 KDELR3 KDF1 KDM5B KDM7A KHDRBS1 KIF18B KLHDC3 KMT5B LARP1B LARP6 LASP1 LCAT LDAH LIMA1 LIPG LLGL1 LMBRD1 LMF2 LMNB1 LMO3 LMO4 LNPK LOXL3 LPAR1 LPL LRMDA LRP8 LRRC59 LRRC73 LSM14B LYAR LYPLA2 MACROH2A1 MACROH2A2 MADD MAFK MAN2A2 MAP1LC3C MAP7 MAPK4 MAPKAP1 MAPKAPK5 MARCKSL1 MBLAC2 MBNL1 MBOAT1 MBTPS1 MCC MCM2 MCRIP1 MED16 MED17 MED19 MED22 MED8 MEPCE METTL5 METTL6 MFAP5 MGST3 MIEF2 MIMS1 MKX MMP1 MMP10 MMP13 MMP23B MOB4 MPDZ MPHOSPH6 MPZL2 MROH1 MRPL51 MRPS5 MSANTD3 MTCH1 MTFR2 MVK MYCL MYH10 MYH9 MYL2 MYO1B MYOZ1 N4BP1 NADK2 NAGPA NATD1 NBEAL2 NCBP1 NCOA2 NCOA4 NCOA7 NCS1 NDRG1 NECTIN3 NEFL NEK6 NEK9 NGFR NIBAN2 NKAIN2 NKAIN4 NME3 NMI NPC1 NPLOC4 NR2F2 NRAP NUDCD2 NUFIP1 NUP188 NUP50 NUP88 NUP98 OARD1 OGDHL OGFR OLFM2 OSBPL1A OSTM1 OTUD6A OTUD7A P3H2 P3H3 P4HB PAFAH1B2 PARP12 PAWR PCID2 PCMTD2 PCOLCE2 PCSK2 PCYT2 PDCD4 PDE10A PDGFRL PDK1 PDK2 PDLIM5 PDLIM7 PDXDC1 PDZD11 PELO PGAP3 PGM2L1 PHC1 PHETA1 PHTF2 PHYKPL PIAS4 PIGC PIGS PIK3C2A PIK3IP1 PINK1 PIP4P2 PISD PKD2L2 PKLR PKP4 PLCB4 PLCL1 PLEKHG1 PLK3 PLOD2 PLS3 PLXDC2 PMEPA1 PMM2 PMP22 PNPLA7 PNRC1 PODN POFUT3 POGLUT2 POLDIP2 POLR3B POMGNT1 POMT1 PPAT PPIC PPM1H PPP1R21 PPP1R37 PPRC1 PRDX4 PRELID3B PREX1 PRKAR2B PRPH PRRC1 PRSS23 PSMB1 PSMD7 PTBP3 PTEN PTPN12 PTTG2 RAB11FIP4 RAB32 RAB33B RAB5B RAB5C RAB6A RABGAP1L RAD51 RALGPS2 RALY RARRES1 RASL11B RASSF6 RBM38 RBMS1 RCAN3 RELA RETREG1 RFC4 RFC5 RFWD3 RFX2 RFX3 RGS16 RHBDF1 RIC8B RILP RIPK1 RND3 RNF122 RNF157 RNF38 RNFT1 ROCK1 RPS24 RRBP1 RSL24D1 RTN4 RUBCNL RUFY1 RWDD1 SACM1L SAR1B SCAMP5 SCCPDH SCD5 SCN3B SCP2 SCRN2 SDC2 SEC23A SEC23B SEC31B SEC61A1 SEC61B SEMA4B SEMA4D SEPTIN11 SEPTIN7 SERINC4 SERTM1 SETDB1 SF3A1 SF3A2 SFRP4 SGPP1 SH2D6 SH3KBP1 SH3TC1 SIRT5 SLC15A1 SLC17A9 SLC22A31 SLC25A11 SLC25A42 SLC29A1 SLC30A7 SLC35B4 SLC35E2B SLC35E3 SLC35G1 SLC36A1 SLC37A2 SLC38A12 SLC41A2 SLC44A5 SLC7A3 SLF2 SMAP2 SNAP23 SNCB SNX1 SNX11 SNX12 SNX22 SNX30 SNX5 SNX7 SPSB3 SQSTM1 SRM SRMS SRP19 SRP54 SSR1 ST7L STARD4 STBD1 STK17A STK25 STRN3 STXBP5 STXBP5L SUB1 SUFU SUV39H1 SWAP70 SYT11 SZT2 TAB1 TARS1 TBC1D13 TBC1D9 TCEA2 TDG TDP1 TDRKH TENM2 TENT5A TENT5B TERF2 TES TESC TGS1 THBS1 THOC7 TIAM2 TIMP2 TLCD2 TM7SF3 TMEM106C TMEM130 TMEM161A TMEM171 TMEM184A TMEM222 TMEM263 TMEM63C TMEM79 TMLHE TMTC3 TNIP1 TNMD TOX2 TPD52L2 TPM1 TPM3 TPM4 TPST1 TRA2A TRAF4 TRIM2 TRIM23 TRIM28 TRIM35 TRIM36 TRIM37 TRIM41 TRIT1 TRPC1 TTC7B TTLL4 TUBB3 TULP4 TUSC3 TXNDC11 UAP1L1 UBALD1 UBAP1 UBASH3B UBE2O UCHL1 UCHL3 UCK2 UFM1 UHMK1 UNG UPP1 UPRT UROC1 USP25 USP35 USP46 VAC14 VAMP7 VASH2 VAT1 VAT1L VCL VLDLR VOPP1 WASHC1 WBP2 WDR1 WDR45B WDR81 WDR91 WIF1 WIPF1 WNT6 WWP2 XBP1 XKR8 XPA YBX3 YIPF5 ZBTB1 ZBTB2 ZC3HAV1 ZFPM1 ZNF628 ZNG1A ZW10
Column: 41598_2024_80003_MOESM3_ESM.xlsx-754_DEGs_6preOvu_v_6preRec-GeneSymbol_chicken; 41598_2024_80003_MOESM3_ESM.xlsx-754_DEGs_ordered_as_in_heatmap-GeneSymbol

Genes (20): BASP1 BHLHE40 CLOCK ETV1 FOSL2 FOXO1 FST HDAC10 HMGA2 HOXB3 LMCD1 LOXL2 OVOL2 RUNX2 SETD7 SOX17 TCF12 TCF7 ZFPM2 ZNF521
Column: 41598_2024_80003_MOESM4_ESM.xlsx-Top10up10dw_MasterRegulators-GeneSymbol_chicken

Paper: PMC11680958
